Paper: PMC9651953
Gene lists read by software from the paper's tables and supplementary files (Rummagene). Names were converted to human gene symbols, whatever the organism studied; row order is not kept.

Column: elife-81606-supp1.xlsx-Sheet1-Unnamed_1
Caption: activating adaptor, NINL, showed an elevated rate compared to the rest (Figure 1B and **Supplementary file 1**)  Evolutionary analyses on dynein, dynactin, and activating adaptor genes.Statistics from PAML analyses on individual dynein, dynactin, and activating adaptor genes
Genes (36): DCTN3, CAPZA2, HOOK1, DYNC1I2, DYNLL1, CAPZA1, DCTN6, DYNLT1, HOOK2, ACTR1A, DCTN2, CAPZB, DCTN1, NINL, CRACR2A, ACTR1B, DYNLL2, DYNC1LI1, BICD1, BICDL1, DYNC1LI2, DYNLRB1, BICDL2, DYNLRB2, BICD2, RAB11FIP3, RASEF, DCTN5, SPDL1, NIN, HOOK3, DYNLT3, DCTN4, DYNC1I1, DYNC1H1, ACTR10
